Paper: PMC12348887
Gene lists read by software from the paper's tables and supplementary files (Rummagene). Names were converted to human gene symbols, whatever the organism studied; row order is not kept.

Column: HEM3-9-e70188.nxml-Table_1-Mutation
Genes (7): ASXL1 DNMT3A JAK2 PPM1D SF3B1 TET2 TP53
